Paper: PMC3720859
Gene lists read by software from the paper's tables and supplementary files (Rummagene). Names were converted to human gene symbols, whatever the organism studied; row order is not kept.

Column: pone.0068810.s001.docx-0-Unnamed_0
Caption: was approximately 11-fold up-regulated in CpG_ODN treated samples after 2 h (Table S1 in **File S1**)  Table S1: Validation of microarray data using RT2 Profiler PCR Array. Comparative list of determined expression changes of selected transcripts after 2 h of blood incubation with SB_ODN or CpG_ODN using RT2 Profiler PCR Array and the microarray analysis. Table S2: Over-represented Gene Ontology (GO) terms in the list of genes that were significantly regulated in blood samples treated with CpG_ODN or SB_ODN for 2 h compared to untreated samples at p≤0.01. The terms are sorted from highest to lowest significance. A maximum of 5 terms are presented in the list. Figure S1: Ingenuity Path Designer representation of Toll-like receptor signaling pathway with affected molecules in CpG_ODN treated blood samples for 4 h. Molecules are represented as nodes, and the biological relationship between two nodes is represented as an edge (line). All edges are supported by at least one reference from the literature, from a textbook, or from canonical information stored in the Ingenuity Pathways Knowledge Base. The intensity of the node color indicates the degree of up- (red) or down- (green) regulation. Direct relationships are indicated by solid lines. Line beginnings and endings illustrate the direction of the relationship (e.g. arrow head indicates gene A influences gene B). Nodes are displayed using various shapes that represent the functional class of the gene product. Edges are displayed with various labels that describe the nature of the relationship between the nodes (e.g., P for phosphorylation, T for transcription). Figure S2: Ingenuity Path Designer representation of dendritic cell maturation with affected molecules in CpG_ODN treated blood samples for 4 h. Molecules are represented as nodes, and the biological relationship between two nodes is represented as an edge (line). All edges are supported by at least one reference from the literature, from a textbook, or from canonical information stored in the Ingenuity Pathways Knowledge Base. The intensity of the node color indicates the degree of up- (red) or down- (green) regulation. Direct relationships are indicated by solid lines. Dashed lines denote indirect interactions. Line beginnings and endings illustrate the direction of the relationship (e.g. arrow head indicates gene A influences gene B). Nodes are displayed using various shapes that represent the functional class of the gene product. Edges are displayed with various labels that describe the nature of the relationship between the nodes (e.g., P for phosphorylation, T for transcription).(DOCX)  Click here for additional data file
Genes (26): TLR9, CD22, PTPN7, SERPINB2, CD80, CXCL11, TLR7, CD40, TLR8, IL6, CCL2, TLR1, IFNA5, TLR5, RGL1, CCL7, CXCL10, TLR2, TNFSF15, IL4I1, F2RL1, TLR3, PLAU, CD83, ICAM1, IFNB1

Column: pone.0068810.pdf-2-Gene
Genes (27): CD40, TLR5, TLR1, TLR2, IFNB1, TLR9, TLR7, CD83, SERPINB2, PLAU, CD80, TLR8, PTPN7, ICAM1, IL6, TNFSF15, CXCL11, CCL7, GAPDH, CXCL10, CD22, TLR3, IL4I1, F2RL1, CCL2, IFNA5, RGL1

Column: pone.0068810.pdf-4-Unnamed_0
Genes (24): PTPN7, CCL7, CXCL10, RGL1, CD80, IFNB1, CCL2, CD83, ICAM1, TLR9, TLR2, CD22, PLAU, CD40, IFNA5, TLR8, TNFSF15, TLR5, IL4I1, TLR1, SERPINB2, IL6, F2RL1, CXCL11
